Gene lists read by software from the paper's tables and supplementary files (Rummagene). Names were converted to human gene symbols, whatever the organism studied; row order is not kept.

Genes (1407): FAH, IDE, TXLNA, LIPA, CD44, ANP32B, MGAT2, SEMA7A, GANAB, LANCL1, TNFSF10, DOCK7, RPN2, ATP5F1A, MCM7, GALNT7, SRRM2, CDH17, ETF1, DDX19A, ADH5, ADPGK, DSG3, GFUS, GSTP1, TIMP1, PSMB6, TIMM9, ITGA6, MANF, EZR, NUDT3, SF3B2, RPL24, ICAM1, HSPA13, PSMA3, EIF3B, PPP2R2A, RNASE4, PRCP, EML4, MMP1, TUBB, STMN1, WFDC2, NDNF, KPNA6, PSPC1, PSMC6, LTBP1, USP14, CD55, B4GALT4, ADAMDEC1, UBA1, P3H4, ARIH1, EIF3K, PTPRZ1, DDR1, HSPD1, MDH1, ACOT7, CCT3, S100A4, DBI, YKT6, DDX3X, CAB39, ADAM9, SERPINB6, ELOB, ZDHHC5, FUBP1, HMGB2, CAP1, ATOX1, HADH, TFG, CACYBP, PCDH1, RPL8, CCL17, IRGQ, MTA2, SLC25A5, PSMB10, RPL30, SLC38A10, RCC2, CZIB, KRT18, EIF4H, TUBB6, APOB, PDGFRL, PSMC4, HEXB, ATP1B3, CLNS1A, IFI30, ALDOA, PIN1, HNRNPDL, TFPI2, VAT1, PBDC1, GNAI3, CLIC4, VWA1, TMPO, KARS1, DUT, CEP55, ASMTL, FUS, NOTCH1, CLINT1, BUB3, HSP90AA1, YWHAQ, PDGFB, IGFBP7, LAMA5, NES, RBM14, GOLPH3, EPHA2, ACP5, NEDD4L, GOLM1, PSMD8, SIL1, MGAT4B, FBLN2, FH, CEACAM1, PLCD1, NAMPT, NUCB2, YWHAE, GNPTG, CTSZ, PHB2, RARRES2, DCTN3, CARNMT1, EIF3A, HMGA2, PRAP1, DDX17, PGD, BCHE, GPNMB, AHSA1, SPINT2, BST2, CYRIB, TIMP2, FUCA2, LASP1, DAG1, PDLIM5, EHD2, IL33R, SDC1, HSPBP1, ICOSLG, SEMA4D, TIMM8A, IDH1, H3-3B, SWAP70, LAMB1, PTGFRN, TLN1, ACBD3, VIM, PLAT, AP2A1, ATP1B1, ITGB1, SEMA3E, MAN1A1, RAB11A, GALNT2, ST14, ADAMTSL1, SLC3A2, ITPA, HYAL2, YWHAZ, FLNA, TOR1B, CAPG, CHST11, CHORDC1, OSGEP, PSAT1, LGALS3BP, SFPQ, RPL18, MAGOHB, PRPS1, PPP4R3A, SRSF7, RAB21, ARRDC1, KRT8, SRC, MIEN1, GLUD1, TSKU, RPLP0, CPM, OAT, PACSIN2, B3GAT3, CD46, PCOLCE2, RPS16, RPS4X, PSMB3, CXCL16, CNBP, MAP2, ASNS, VDAC1, RPL3, PSMG3, PLOD2, AKAP12, FASN, RIDA, SLC1A5, MPZL2, COPS4, HEXA, TPT1, NRP2, DARS1, PLA2G7, TPM3, ADSS2, B2M, ATP2B4, XPO1, ILF2, GCLM, MAPK1, NT5DC1, RPS5, IPO7, PRSS8, FHL2, EEF2, SMYD5, BCAR1, RAB1A, DSC2, RANBP1, SFN, CUL3, GALNT16, STK24, PSMD2, RAB14, ANXA5, XPNPEP1, SERPINH1, ZNF207, MPI, TBCA, COCH, SLC4A7, LGALS9, MUC16, STRN, VAPA, COPG1, GMFB, HSP90B1, GNAI2, PLA2G3, NEK9, FBLN5, PPP5C, SART3, TIA1, FSCN1, PDXK, SERPING1, FLRT3, COPB1, FEN1, EIF3G, CX3CL1, CAPZA2, AP2B1, HYAL1, CREG1, MYH9, TSNAX, PPID, GLO1, ITGB4, CIRBP, BMP4, RNASET2, MAP4, PABPC4, YWHAG, PFKL, PCNA, TPM4, KIF23, TBL1XR1, CCT4, DDX1, AIMP1, RANGAP1, EHD1, LAMC1, NOP56, TUBA1B, FLT1, TKT, IMPA1, FABP3, RRM1, RPL5, CAPZB, PRSS35, SUPT5H, CCDC80, PLOD3, PDIA6, TCEA1, AP2A2, NUP214, MYOF, DNAJA2, PDE1B, DBNL, DYNLRB1, RAN, PLS3, BTD, VASN, MFGE8, GALNT6, DPY30, HSPA8, PCOLCE, AK1, HNRNPR, PSMD7, CFL2, KIF5B, PPIH, PCBP2, API5, DPP3, MTHFD1, IL6ST, ITFG1, MCM5, OLFML2A, CD47, CTTN, SERPINE2, LZIC, CSF2, FAM3C, G3BP1, COL17A1, ASAH1, ADAM10, LIPH, ADK, ZNF706, SPTBN1, HSPA4, ITM2B, COL5A2, RPS18, GLIPR2, WDR87, PCID2, CMPK1, PRDX6, TUBB4B, EXT2, SSH2, PTGES3, PSMA2, TMOD3, SNRNP70, LGMN, ARHGAP1, HYOU1, PODN, VPS35, VCL, GAL3ST2, SAFB, PSMA6, BPNT1, CNPY2, HNRNPU, RUVBL1, DSC3, GCM2, NPC1L1, NAP1L1, FSTL3, ENO2, EIF4B, HS3ST1, PSMA8, VCAN, LHFPL2, FKBP10, NPNT, RPSA, PFAS, TWF1, NCBP1, ATP6V1A, RNPEP, GAS1, MSLN, ACVR1, DNAAF9, ETFB, RPS20, HAVCR1, CAD, CCN2, H1-1, SLITRK4, PSAP, TCP1, CSE1L, ATP6V1B2, ISG15, PLAA, IMPDH2, CTH, CHURC1-FNTB, DDX5, STC1, CTSL, UBE2L3, CANT1, MUC5B, GMDS, TNPO3, EHD4, ADAMTS1, ANXA2, FRAS1, AK2, NSFL1C, NASP, DNPEP, TPD52, EPHA1, NOP58, NPM3, IGSF5, DR1, NPRL2, INCENP, GNG10, NUCKS1, RELL1, PTPRF, LIPG, S100A11, PRDX1, MCM6, ACP1, UBA3, DCTPP1, SPP1, DHX15, FSTL1, TSC22D1, EFCAB14, EIF4A3, RPS25, CRTAP, SLC4A8, PRMT1, SRPX2, F11R, ADGRG1, ANP32A, SDC4, RPL27, NUDT21, BCAM, GSTA3, UBAP2L, PLEC, CRYZ, LSM6, HEPH, SNX2, CRIM1, IGSF8, INHBA, NOTUM, STXBP2, TXNDC5, GPC4, HSP90AB1, NEO1, EPS8L1, IGF2R, RRAS, MYBBP1A, EIF3L, UMPS, CADM1, MACROH2A1, C1QBP, ECHS1, L1CAM, ATIC, HDLBP, KRT19, PSME3, RACK1, FST, EPHB2, ATP5F1B, LGALS1, CRLF1, TAGLN3, DPYSL2, CPD, PCDHGB1, SNRPC, ADGRG6, CCDC126, RAC1, AARS1, EGFL7, SCPEP1, ABHD14A, GLRX3, CAND1, KPNA1, SERBP1, SF3B5, PSMB5, HSBP1, EFEMP1, SRSF2, CSNK2A1, NANS, TUFM, CSTB, H1-3, GNA11, ECM1, CA2, PRRC2C, DNAJC9, H1-4, ACTR3B, UCHL5, GSK3B, CKB, EIF4A2, PAFAH1B1, TNRC6B, ARPC5L, CDCP1, DCBLD2, G6PD, DDX42, ACP6, RDX, SHCBP1, CEMIP2, RTN4, CSF1, NACA, BAIAP2, ABHD16A, PSMB2, RPS2, CDV3, XYLB, SNRPD1, CTNNA1, PLA2G15, CDH1, DPP4, MAT2B, PAPSS2, EIF3I, SHMT1, COPS8, LAP3, TBCB, CTSD, EXT1, RPS9, TWF2, MMP19, NPEPPS, HNRNPH1, ERAP1, LTBP4, CD109, RARRES1, CLTC, LDLR, SLC39A10, RPS7, CHST14, NDRG1, MYO1C, EEF1D, OSTF1, MUC1, BCCIP, CFAP20, CCT8, CHL1, LSR, PSMB7, PSMC2, HCFC1, PDGFC, NAXE, RANBP3, CDC42BPA, FIP1L1, TPP1, PRKAR2A, LGALS3, OXCT1, RCC1, PRKCSH, FDPS, GFPT2, SNCG, RPS17, COTL1, AKR1B1, CELSR2, DPYSL3, LDHB, CFI, GRPEL1, STIP1, PRPF19, ANGPTL4, UXS1, ADAM15, MMP9, HNRNPAB, RAE1, PDIA4, TUBB2B, TWSG1, ACSS2, ARF6, LOXL1, GPS1, MCM3, CFB, EFNB2, ARPC2, SRSF1, SPINT1, CPSF7, ATF6B, LTA4H, ADAM17, CAMK2D, CTSF, RNH1, YBX1, ARPC1B, PTGR1, ABHD14B, PLD3, MCFD2, CDC37, NAE1, RSU1, PRSS22, CD9, PGLS, SCFD1, OLA1, HSPE1, AASDHPPT, PSMB4, COL4A1, EEF1G, PPP1R12A, CALU, STOM, PUF60, CDC42, MINPP1, CXCL8, FLNB, EIF2S3, PVR, RAD23B, COL5A1, DCXR, APRT, TNPO1, MIS18BP1, KPNB1, RBP4, ASRGL1, ESD, RAP1GDS1, NECTIN4, H1-2, MSN, PARP9, FN1, ZPR1, ARPC5, VCP, APCDD1L, ITGA3, B9D2, GBA1, SLC39A4, PARP1, MBTPS1, DSG2, PGK1, PSMD3, ATP5PB, CTHRC1, HNRNPA3, CD14, RPL6, OAS1, HMGA1, RAB10, BGN, MYO1B, MTPN, CCT5, TMPRSS11E, AHNAK, PSME1, EDN1, GORASP2, TMSB4X, SEC23A, PAPSS1, TARS1, FNTA, ST6GAL1, HARS1, CCN1, AGRN, CHST4, CA12, ENTPD6, LSM8, RPS11, HMGB3, NAA50, FOLR2, COL12A1, RPL22, KHSRP, PSMD11, EIF3J, MAST3, RPS3, RPL18A, HSPA5, PAIP1, LRG1, FKBP1A, CANX, AHCY, EDIL3, EPS8L2, PITPNB, TMSB10, CALM1, GALNT12, CNDP2, PLXNA3, VASP, CAPZA1, SUMO3, SEMA4C, MMS22L, NMRAL1, ARCN1, PSMB1, EIF5, CPSF6, BCAT1, ARF3, SMPD4, IQGAP1, GSN, ANXA13, NUDT5, ANP32E, AHNAK2, CSRP1, LRRC59, ME1, UBXN1, MMP13, COPS6, RAP1A, IPO5, MGAT1, EEF1B2, CCAR1, ANXA10, PCLO, RBMX, COPB2, TIGAR, KRT86, RPL7A, PLP2, FKBP4, GPI, SRRM1, TGFB2, SEMA3C, PRDX2, GLOD4, IL11, GNAS, ACAT1, BSG, ARPC4, COPA, VEGFC, NEU1, DCTN2, GRB2, PEBP1, PPM1G, CRIP2, TSPAN8, CAPNS1, MRI1, COL6A1, PYGB, CD2AP, C1R, PPP2R1B, EIF3F, EFNA1, PROCR, RAB5B, ABRACL, ACTB, ST3GAL4, NECTIN1, CNN3, ACLY, FARSA, MAP1B, THBS1, SDF4, SND1, FAM114A2, PRC1, COPS2, PRSS12, GGCT, B4GALT3, YWHAH, DCUN1D1, LBP, CAVIN2, NID2, RPL37, SERPINB5, GGH, MYDGF, EIF3H, DPP9, GSR, PAICS, HMGCS1, EFNB1, PPIB, COMP, CHID1, TUBA4A, GPC1, UBE2M, FAM20C, HNRNPL, RPS19, RPLP2, HRAS, DYNC1H1, PODXL, NLGN2, LMNA, PFKP, ALDOC, CTSA, FGFBP1, TIMP3, RAB7A, MET, PAM, SAMD9L, UBE2I, H2AC20, CORO1B, RPL7, PTPRD, NHERF1, LYPLA2, VARS1, FGFR4, CAPN2, U2AF2, GALNT3, EIF4A1, DNAJA1, ARMC3, HNRNPA2B1, APLP2, UBQLN1, S100A10, PRKAR1A, PDGFA, OLFML2B, PARK7, QDPR, METRNL, CPNE3, RHOA, EIF6, C3, RNASEH2B, HNRNPM, TIAL1, TMEM177, GAPDH, SF3B3, ALYREF, PGAM1, IGFBP2, CCT2, GNPNAT1, P4HB, PQBP1, ITGB3, UFC1, BKGD, GNPDA1, ESM1, RNMT, FZD6, DPP7, SIAE, FAT1, PGM1, POLE3, PDIA3, AP1B1, BTF3, LAMB2, STX7, ITGAV, ACTN4, CORO1C, VPS29, MANBA, RUVBL2, C17orf58, TFRC, DNAJC8, HAT1, PKM, MVP, TMEFF2, SRP9, THOP1, OLFML3, SIRPA, PSME2, PICALM, PPP1R14B, CMYA5, FBLN1, CSTF2, CTSK, NAGA, HMGB1, ADM, MAN1B1, NDRG3, S100A2, IPO9, SORBS2, CPN2, TUBA1A, SDCBP, PSMC3, EIF2S1, PLXNB2, AIP, HNRNPD, PRMT5, WDR1, EIF5A, CRYAB, GRWD1, SF3A1, RPL12, SEMA4B, ANXA8L1, PIGR, QPCT, RARS1, CUTA, HSPH1, SSB, PAFAH1B3, PLCB3, CAST, IGFBP4, ADH4, JPT1, PEX19, NIBAN2, PPL, NAP1L4, ACTR2, MATR3, CTSH, SH3BGRL3, IL1RAP, PDCD6IP, SF3B4, ARPP21, PHGDH, NUDCD1, DLST, DDAH1, SRM, ZYX, GNB2, DNAJC3, PAK2, RPS21, BPNT2, PIR, SPTAN1, UBE2V1, HDGF, TSPAN4, ARPC3, PABPC1, HSPB1, LAMA3, S100A13, KATNAL2, PGP, C1S, SAAL1, NQO1, SERPINB8, RBM3, RCN1, ANXA1, CS, RPN1, CAVIN1, ATP5IF1, WARS1, FGF21, TXNDC16, EGFR, HNRNPUL1, TXN, AKT1S1, OAF, YWHAB, H2AC12, PSMD9, SF3B6, CDH6, PSMA7, RPS10, EPCAM, UCHL3, MAN1A2, KTN1, RACGAP1, ARF4, SERPINC1, PFDN6, SMARCC1, CTNNA2, CIAO1, WDR77, GC, PAFAH1B2, NARS1, B3GNT2, GSTO1, DTD2, EIF3C, SQSTM1, MAT2A, PA2G4, NECTIN2, GAP43, NLE1, PNPO, RALA, PEPD, RPL14, SRSF10, SHTN1, DUSP11, TXNL1, TMEM59, ACTN1, CLIC1, PPA1, BROX, EIF4E, NPC2, JAG1, ATP1A1, PTBP1, CPNE1, PPAT, SKP1, PM20D1, SEMA3F, LUC7L3, SRSF6, LMAN2, CD63, UBA2, G3BP2, NT5C3B, ACY1, ACO1, CWF19L1, PCMT1, NUCLEOLIN, PPCS, SPARC, RAB11B, CSDE1, GAA, ULBP1, SLC39A6, TTN, CLSTN1, TPP2, PNP, CLTA, COL18A1, PLAU, ANLN, RRP9, PCSK7, CRK, STAT1, PRNP, PSMD5, MBNL1, VGF, SHMT2, MCM4, PDCD5, CDH2, ATP6AP2, LOXL2, METAP2, EPRS1, PROM2, SEPHS1, MYH14, NUCB1, TINAGL1, GSS, PTPRG, PCBP1, TPI1, ALDH1A1, TRIM28, ILF3, ATP6V1C1, FURIN, FAM20B, ITGA2, TRDN, HSPG2, PTK7, LOX, TCN2, CCDC34, TGFBI, VDAC2, COL1A2, MCM2, PREP, DDX6, POLR1C, MPZL1, RPL10A, IGFL3, LRP8, BLMH, FAM107B, BMP7, DDX23, USP5, IGFBP6, STC2, CD82, DCTN1, SERPINB1, SNRPD3, SRI, BLVRB, RBBP7, GATD1, NONO, RTCB, RPS12, SAE1, MRTO4, ACTA1, CD74, ELAVL1, QSOX1, MMRN2, CTSB, CBFB, SFTPD, RBBP4, DENR, RPE, RPIA, POFUT4, SIGLEC1, SYNCRIP, SET, CNP, HSPA9, PPP1R2, SKIC8, STRAP, RPS3A, PDLIM1, TTLL12, AXL, EPHB4, TAGLN2, ATRN, ATP6AP1, RPS27A, MYL12B, LIF, HNRNPA1L2, FLNC, EIF3M, EPS8, ERH, NUDC, UGDH, HNRNPUL2, NUDT9, GNB1, BZW2, SPR, COPE, ABCE1, AKR1A1, PCSK1, DNM1L, CXADR, FGFR1, RPS23, SAP18, HABP2, BMP1, RPL11, RPL23, PLOD1, PHPT1, RABGGTA, CALR, BAG3, UBE2D3, FLRT2, CTSS, PSMD4, COL4A2, DIAPH1, NTN4, DDB1, APEX1, PSMA5, RPS26, PFDN5, PPP1CB, EML2, PATJ, GALNT1, PLAUR, DDX39B, B4GALT5, SNRPB, CTBS, MANSC1, TYMS, RPS8, L3HYPDH, KPNA4, PLXNB1, CAPN13, PSMD10, LCAT, FKBP3, GDI2, CA14, FBLN7, GLB1, NEGR1, DYNLL2, TUBB4A, RWDD1, CTNNB1, DSTN, PDAP1, EIF5B, SEC23IP, SORL1, ARHGDIA, GABARAP, CLU, PSMC1, TRIM25, TOR3A, PLS1, NRP1, SERPINE1, LAMB3, DAZAP1, SGTA, LMNB1, PTGDS, C1GALT1C1, GRN, CCT6A, PDE12, ALDH1L1, MAP7, SOD1, UFM1, PYCR3, VPS26A, EDF1, DNASE2, COPS7B, HTRA1, GSPT1, ACTR1A, NME1, SEC14L2, VTA1, CFL1, DENND10, ACAT2, CKAP4, CSNK2B, LAD1, TPM1, MAN2B1, NIT1, HNRNPF, CPE, B4GALT1, CIAPIN1
Column: oncotarget-06-13718-s005.xlsx-Table_S4-Unnamed_2
Caption: secretome from MDCK, MDCKYBX1, and 21D1 cells, to in-depth proteomic characterization (Supplementary Figure S4, **Supplementary Table S4**)

Genes (40): CD74, AHNAK, RPL22, RANBP3, TPP2, DNAJC9, CTTN, MGAT1, SERPINC1, AP1B1, CLTA, SUPT5H, AKAP12, SWAP70, CPE, TMOD3, CSF1, RPS17, ADAM17, DENND10, IPO9, TUBB4A, SNX2, PSMB7, MAP4, EIF3I, STMN1, PARP1, RPS19, TRIM25, CTNNA2, PRKAR2A, VIM, LZIC, UFM1, XPNPEP1, PSMC2, ADAM9, UGDH, VGF
Column: oncotarget-06-13718-s007.xlsx-Table_S6-Unnamed_2
Caption: angiogenesis, including proteases (ADAM9, ADAM17), inhibitors (SERPIN C1), and stimulatory/growth factors (CSF-1, VGF, NGF) (**Supplementary Table S6**)

Genes (54): VPS26A, STC1, NUDT5, NAPA, HUWE1, CASP10, PRPF19, SPTLC1, OPLAH, NUP54, MACF1, GNL3, CAV2, MOGS, ALDH9A1, LRRC47, GALK1, SDHB, ATP6V1B2, SPTBN2, PNPT1, SEC11A, ARFIP1, PPP1R7, BCAM, XPOT, SLC25A1, DRG2, DYNC1LI2, NUMA1, UGP2, NOP2, AGPAT2, RPLP2, MICAL1, HNRNPH3, DAD1, POLR2B, FARSA, DHRS2, PITRM1, SLC25A12, ACADSB, IARS2, YBX1, SERPINC1, TIMM50, OAT, CUL1, NUP160, THRAP3, TPD52L2, PDXDC1, ANXA7
Column: oncotarget-06-13718-s003.xlsx-Table_S2-Unnamed_2
Caption: (fold-change > 2 and p-value < 0.05) in MDCKYBX1 cells, relative to MDCK cells (**Supplementary Table S2**)

Genes (102): STMN1, GAP43, RCN1, COL6A1, NIT1, RPL24, FN1, BGN, ITGB3, SLC4A7, ANXA5, CANX, TLN1, GLB1, RPS11, PVR, RPS17, CRYAB, ITPA, TIMP1, B4GALT5, MAP1B, SERPINE2, CD82, SIAE, CDH2, PLA2G7, KPNA6, PRAP1, VGF, ADAM9, ATP1A1, RPS18, CSF1, ATP2B4, GAA, EFEMP1, CTHRC1, DPP7, ECHS1, CTSA, CKAP4, UXS1, PROCR, FAH, HSPB1, C3, SPARC, GPC4, AXL, SERPINC1, MYO1B, MYL12B, TUBB4A, GLUD1, ITGA3, ITGAV, ATP5PB, SLC25A5, HRAS, HSPA9, MAN1A1, ESM1, CADM1, NQO1, CPE, VIM, CREG1, PCOLCE, YWHAB, OAF, KIF5B, HEXA, TPM1, PRNP, COL1A2, UGDH, MMP19, ECM1, MMP1, EHD2, CRLF1, PCOLCE2, FAM20C, DNAJA2, CS, RPL14, ADAMTS1, TSPAN4, VDAC1, PLCD1, RARRES2, ATP1B3, FH, NDRG3, P3H4, GALNT16, ATP1B1, ITGA6, ATRN, RPS19, MYOF
Column: oncotarget-06-13718-s006.xlsx-Table_S5-Unnamed_2
Caption: secretome identified 111 proteins significantly differentially expressed (fold-change > 2 and p-value < 0.05, **Supplementary Table S5**)

Genes (1556): ABR, ATP1B3, APLP2, RPN1, PLOD3, DDOST, PRPF8, UBA7, PDXK, ATP1A1, ATP6V1E1, AHCY, HNF1B, RHOA, CLDN4, STAM, ITGB4, AIFM1, TNPO1, YWHAB, AP3M1, PSME2, SRPK1, GULP1, PSMD11, SCP2, RPS27A, EMC3, CYB5R3, TPI1, DDI2, RANBP2, HEATR3, PTGFRN, CA2, IDH3A, ANXA10, RANBP1, RTCB, PON2, AMACR, IQGAP1, TSN, PTPA, IDH3B, PLOD2, EIF3L, SPTLC2, ECHDC1, EIF3I, ANP32B, RAP1A, ARCN1, ONECUT1, SLC25A12, HSD17B4, CAND1, RPS18, ACO1, MSMO1, NUP54, SMARCA4, TRIP11, IGFBP7, P4HB, ITPR3, AK2, HDDC2, ACSF2, KRT24, NUDT5, CRK, DHX9, MICAL1, TOR1AIP1, NDUFS3, LRRC47, DDX3X, RASA1, KRT18, UBFD1, LMNA, FKBP11, EIF2B1, GOLT1B, VDAC3, PTGIS, SAMM50, ATXN2L, PNPT1, NIT2, PLOD1, STX5, LRPPRC, DPYSL2, RRM1, PSMC6, RPSA, SPTBN1, HDAC2, OSTF1, RPL23, MCM7, TRIM28, SEC31A, ACSS1, RPL5, KTN1, DNM2, CLU, TRAM1, CRYAB, MRPS27, TTLL12, HUWE1, NDUFC2, FARSB, TXNDC5, TXN, MRPS31, UMPS, CACYBP, PEA15, STAT1, AK1, PKP2, MYL12B, TTC9C, NAP1L1, MPDU1, RPL7A, OAS1, MAP1S, EML2, TSPO, NIFK, HMOX2, KPNB1, SLC25A4, HSDL2, TCAF2, FAM91A1, HPCAL1, USP19, HNRNPL, EIF4B, MYO6, SRSF1, GFM1, SH3KBP1, ERMP1, AATF, SLC25A1, DNAJB11, RIOX2, SGPL1, RTN3, NCBP1, NIBAN2, CYP4F22, RAB3GAP1, BAX, SNW1, HK2, TAF15, FKBP1A, UGP2, MYH9, ITGB1, PAFAH1B2, NUDT21, IFIT5, DDX20, HNRNPA3, PFDN2, PRPS1, DLAT, CD2AP, TMED2, DPH5, EHD1, WFS1, HEATR5A, MRPS26, CGN, ESYT1, ACOT7, KHSRP, IFI44, LRBA, AK3, COPG2, SDHB, EML4, HEBP1, TWF1, SBDS, IPO9, BAG2, RUSF1, AP1S1, AUP1, FXR1, DLST, CCDC6, SAMD9L, USP4, EHD4, SLC25A11, CAD, PSMB2, FLRT2, PLEC, RACK1, AP3B1, NDUFB10, UGGT1, RPL11, SMS, NLRX1, DNAJB1, EIF2A, PDLIM1, SELENBP1, XPNPEP1, AHCTF1, SYNE2, RCN2, SERPINB10, DHX15, ABCF1, COPG1, GNB1, UBE2V1, GCLC, ALDH1A1, ACTR2, DDAH1, STK24, HSD17B10, TXNDC12, RPS16, RALY, RPS6KA3, FAF2, VAPA, RIDA, ECHS1, DENND10, CD9, SCRN3, SPTLC1, RUVBL1, PSMD6, TNRC6B, COL6A1, LAP3, RPS9, STAT6, PDHA1, BCLAF1, PLA2G7, MMP1, MYO1B, ACTB, PC, TECR, FDPS, CASTOR2, PLS3, APAF1, PSME1, DNAJC10, LARS1, PDIA6, TRA2B, COX7A2, TARDBP, RDX, COG1, NDUFV2, IVD, ATP5F1D, LDAH, CPNE1, IMMT, GNPDA2, PSMB3, SERPINE1, PRPF19, SEMA7A, AGR2, DARS1, MACC1, CNDP2, CNOT1, MX1, MICU2, PRKACA, SNX6, UAP1, RTCA, BAZ1A, LONP1, LRRC8A, CMPK1, PPA1, VDAC2, ADSS2, PSMC3, ACTC1, NUP43, RSL1D1, S100A6, RBM47, SLC27A3, RPL35, CAT, PMM2, PSMC5, SF3B3, RPAP1, ERP29, CAV1, GNL3, DDX39B, RIMOC1, AIMP2, TAGLN2, SSR4, PTBP2, MTREX, MAP7D1, SEC13, HMGCL, THRAP3, EIF4A3, CRKL, ETFA, PFDN4, ACTR3B, PRMT5, MAGED2, GSTK1, ADK, CCT4, FKBP5, MYBBP1A, NUP160, GCAT, AHNAK, ACTN4, GPRC5A, HSPE1, ILF3, TSLIG3B, PRAF2, DGKA, ECI1, PSAP, SHMT2, TM9SF4, TOMM22, DSG2, SFXN3, KRT14, RPTOR, ARL8B, DDX39A, ME1, CTH, RRBP1, LRP1, XRCC5, ACOT9, IDE, ATP6V1B2, EIF2B2, CYB5R4, TGFBI, PODXL, COL5A2, ARPC4, SFPQ, USP39, AP2A1, NAMPT, ACAA2, PGRMC2, TSTD1, PRPF4, LPCAT3, NUB1, PFKL, GTF2I, MVP, U2AF2, CSTB, SYAP1, SEL1L, CTSB, AAAS, PLXNB2, PSIP1, PUF60, DNMT1, CTPS1, AIMP1, ANP32E, HSPB1, MCU, RPS17, ADPRH, HSPA9, G6PD, FUBP3, PPP2R1B, WDR36, ARL6IP5, PBDC1, SULT1A1, RPN2, UPF1, ARHGDIA, ACAT2, TCIRG1, GMPPA, CAMK2D, IKBIP, LARP1, NDUFA12, TJP2, CCAR2, YWHAQ, PAICS, CLUH, CLTC, CALU, XPO7, DRG1, INPP1, WDR11, HDHD2, TICAM2, RPS20, TMEM256, NOLC1, SAFB, DNAJC11, PSMD4, STXBP2, ATP6V1A, TPM4, C1QBP, CAPZA2, OPLAH, TBCE, CDK5, LMAN1, MYL4, ABHD10, HSPH1, GLUD1, TKFC, CD109, SARNP, ANXA11, FBXO7, LLGL2, IGF2BP2, FLNC, ELAVL1, HSPA4L, PREP, PROCR, RTN4, ATP5F1A, CPT1A, PSME3, SCRN2, HNRNPF, FBL, SERBP1, ALDH7A1, ZNF622, SRP68, MACROH2A1, SCCPDH, PSMD2, H2AC20, PTRH2, GSTO1, COASY, PRMT1, EEF2, NUP205, ATIC, PABPN1, SACM1L, PPIB, RPL6, PFKP, IFFO2, SUCLG1, ANXA3, HSPA4, ALDH1L2, PGAM1, YWHAG, NARS1, CYP51A1, BYSL, NUDC, TEX10, RANBP3L, CSK, PDCD6IP, EXOSC10, STT3A, GNAI2, CDH2, VTA1, NAPRT, MFGE8, API5, OXSR1, PYGB, ZMPSTE24, PMPCA, PCBP1, CASP6, FUS, CTSD, CSNK1A1, TARS1, NPEPPS, CTNNA2, EIF3A, PDIA5, TM7SF2, UQCRC1, MCCC2, BRIX1, CLTCL1, MAP4, APPL1, KRT19, CDC5L, ERP44, NDUFS1, SCFD2, CSNK2A2, AGRN, NOP58, OAS3, ERC1, CAST, CNN3, SUPT16H, NCLN, MROH1, CDC42, PTPN23, WDR82, TUBB3, LUC7L2, UCHL1, PRDX2, IARS2, OGDH, PDIA3, MBOAT7, MT-CO2, RAD23B, TMOD3, COPE, TMX3, PGM1, CFL2, RPS12, COPB2, ARMC10, PGK1, NOL3, LAMB1, HSPA14, PTGR1, NSUN2, ROCK2, XPO5, HSPG2, EXOSC8, RPS3A, NAT10, UBE2L6, MPST, SNRPD1, SKIC2, IDH2, COPS5, RBBP4, RAP2C, ILF2, NUP50, ERGIC3, SHMT1, RAC1, PRDX1, SLC25A5, BTF3, TF, VARS1, EIF3D, DDRGK1, CBS, OTUD6B, PKM, GNB2, PNP, ARHGEF5, AP1B1, GSS, POLR2B, PRKAA1, PHGDH, PSMC4, HADHB, DDX6, FLNB, EXOC7, FLOT1, HDGF, ACACA, CPSF7, KARS1, RHOT1, DDX1, CORO1C, RAB2A, U2AF1, APMAP, DERL1, HNRNPA2B1, CALM1, LBR, DCPS, OGA, NIPSNAP3A, SOD1, TUBB4A, ACSL1, BCAT2, PABPC1, HSP90AB1, COL1A2, FN1, SEC23B, DCXR, KPNA4, TPT1, NAA25, RAD50, SRP72, KLC1, TMX4, LGALS9, GFUS, H1-4, NRBP1, FHOD1, RPS3, PDXDC1, IPO11, SNX4, CCT5, DCPH1, RPL15, ETF1, NAPA, ISOC1, PAK2, AGPAT2, SF3A3, C2CD2, BCAT1, STC1, SDHA, CSNK2A1, NUP155, SAR1B, CTTN, PTK2, BCKDK, IGF2BP3, SMU1, RSU1, ABCC4, FAM114A2, ME2, DEGS1, MTHFD1, PCYOX1, SLC25A3, UGDH, OPTN, ANXA7, SOD2, MTHFD1L, EEF1E1, FAM120A, DHRS2, PA2G4, MCM6, EIF3G, SLC25A6, NDUFA9, TMEM43, AFG2B, SERPINH1, CAPZB, PTGES2, DYNC1LI1, MT-ATP6, STRN3, CORO7, CENPV, PREB, COG5, PLXNA3, S100A11, DDX54, ACTR1B, HINT2, IDH3G, TPM3, MYOF, PIGU, RPS7, CRYZ, VASP, TMEM14C, NUMA1, ATAD1, ABCB6, CERS2, SPTAN1, UBXN4, LGALS3, MOV10, QDPR, GPD2, PTGR3, SERPINC1, CPNE3, PRKACB, SEC24B, RPL8, CNP, DPP3, RBMX, USP7, MAN2A1, EEF1D, NDUFA10, SCFD1, NACA, HMBS, FAH, ANXA13, MACF1, EXOSC5, COX4I1, BROX, RNMT, CANX, RPL7, RPL3, ZC3H15, QNG1, PLS1, RPL12, TRA2A, SH3BP1, NME1, LDHB, RAB5C, GGCX, RPL10A, KIF5B, FASTKD4, SSB, RPL37, HNRNPD, CAV2, NNT, SLC33A1, HADH, PARK7, PPP3CA, MRPL19, STIP1, PCBP2, AFG3L2, LMO7, WDR43, MYO1E, CYB5R1, ALMS1, CAPN2, GALE, GTF2E1, PABPC4, ALDOA, SDF2, PIGT, LRPAP1, EIF3C, DKC1, INF2, SRC, RRS1, GMFB, RPS4X, PSMB10, FKBP4, SSRP1, TUBB, LASP1, FARSA, CPT2, ACY1, DNAJA1, OSBPL3, XPO1, GLRX3, FLOT2, PVR, GNPNAT1, PDCD11, USP5, CPSF6, IFRD1, COL12A1, KIF5C, FASN, EIF2AK2, SET, EZR, YBX3, EFTUD2, ASAH1, OAT, MAP2K1, DDX18, EPS8, TOMM70, ACAA1, RAB11B, NASP, AK4, PSMB1, COPA, CLCC1, TUBA1B, NPLOC4, MYH10, PTPN12, EIF4H, ASNS, EIF3E, LAMTOR3, POGLUT1, SND1, NONO, ACADVL, PTBP3, SDCBP, STARD13, TLN1, LMNB1, CCT6A, MYH14, FUNDC1, PGLS, P4HA2, SEC16A, ANXA8L1, MYO1D, NXF1, SEPHS1, STX16, GALK2, ACSL3, HNRNPAB, RPLP2, LYPLAL1, NHP2, IARS1, TES, HNRNPU, PIGS, PCK2, RPL13A, PLIN2, RPS11, DEK, SPAG9, APEH, CARM1, SH3GLB1, ACP6, RPL18, DYNC1H1, SFXN1, LYAR, GRAMD2B, HNRNPH2, ATP6V1H, METTL26, IFI44L, BZW1, ACADSB, HYOU1, CYRIB, CCN1, LGALS1, IFI16, TUBB6, TMEM33, PEBP1, KRT8, HIBADH, MTHFD2, BCKDHB, NUCB1, ANK3, FLII, DDX24, GMPS, AKR1A1, RNF213, SORBS2, DDB1, MSH6, ESRP1, ANXA2, SPR, GPC1, EIF6, GPR153, HSPA5, CA12, BTAF1, PRKAR2A, MAP1B, PSMC2, SRRT, COPS3, ACOX1, RAN, TIMM50, GAPDH, ALDH6A1, SPP1, MGST3, SRSF2, ACTN1, GNAS, NDUFV1, FKBP2, RFK, IPO4, VAT1, PRDX4, PYGL, TOP2B, ALDH9A1, PRKAR1A, CDH1, EMC1, SH3GLB2, STMN1, ATP5F1B, TMX1, P4HA1, VGF, TRIM25, WDR55, SEC14L2, PHLDB1, MLEC, GLS, TNFAIP2, LARP7, PPOX, UBE2H, ALDH1L1, G3BP1, RPS19, PLIN3, FBP2, FH, DST, TSFM, CD74, SFN, ARF6, KRT86, CAPG, SRSF5, ACLY, AHSA1, PSMG1, CTNNB1, RPL9, GPI, DAP3, PPA2, GYS1, CCT8, CFL1, CDC73, FSCN1, TUBA4A, CSE1L, PDIA4, UQCRC2, NDUFA5, RNPS1, DBI, THUMPD1, MDH1, GMPR, GSN, RO60, DYNC1I2, CAPZA1, SLC4A7, LETM1, RPLP0, RAB3D, MAP2K3, ISG15, HNRNPA1L2, HIBCH, RPS5, XPOT, CNOT10, MDC1, AP1G1, AGPS, PSPC1, TXNIP, TMED4, AFDN, PSMD12, GNPDA1, ACOX3, EXOC2, RPL13, THOP1, DPP7, LTA4H, SLC3A2, MYO18A, IWS1, CYFIP1, PRPSAP1, UTP4, WDR26, ABCE1, DSP, RUVBL2, NOP56, PRDX3, SERPINB8, ITGAV, CALR, PGM3, FKBP10, YARS1, RBM8A, DYNC1LI2, VPS51, NSF, EIF4G2, HMGB1, SAMHD1, CCDC124, FMNL3, DDX21, CYP20A1, FIS1, SURF4, SF3B1, PPP6R3, CORO1B, RIGI, HADHA, PLCB3, PSMD7, PHB2, STT3B, NAP1L4, PCNA, SPTBN2, TRPA1, EPHB2, LRTM3, NHLRC2, MAPK1, CUL1, DPM1, NCKAP1, NQO1, TNPO2, ARPC3, ALDH16A1, PSMD14, SF3A1, PRKCI, AARS1, RAB21, GLOD4, ALDH18A1, PLCD1, CAPN1, ARHGAP1, ANXA4, KIF3B, ARHGEF2, RPS8, USO1, PSMA3, DGAT1, COPB1, SEC11A, ISOC2, CDS2, ERLIN2, ALYREF, RAB1B, EFHD2, COMMD5, CROT, IPO7, SEC23A, PSMA2, RPL19, TOM1, EEF1G, DRG2, SNRPB2, PICALM, CNOT12, PSMC1, PPL, DLD, BAK1, TATDN1, RPL14, AKR1B1, HRAS, GANAB, GALK1, PSMB5, EIF5A, ELOVL1, IDH1, HSP90AA1, SRPRA, MATR3, BPNT1, PTK7, UCHL5, GOLGB1, S100A4, RAB10, RNH1, USP10, OCIAD1, PRKAG1, VDAC1, PSMA5, AKR7A2, GSTP1, RRAS, LMAN2, ATL3, AKAP12, GFPT1, SERPINB1, HK1, CKAP4, UTRN, TUFM, FERMT2, LRRC59, HSD17B12, ANXA5, ANP32A, DAD1, MT-ND1, ACTA1, ACAD9, PITRM1, DPYSL3, NSFL1C, COLGALT1, ACSS2, HARS1, RPRD1B, STRAP, ACAD11, CCT2, EIF4G1, YBX1, NUP85, VPS35L, ERO1A, PGM2, PYCR2, HS1BP3, CLIC4, SYNCRIP, PMPCB, NXN, PPP1R7, YWHAE, DBNL, EIF5B, NOP2, PGD, SERPINB6, ZNF326, ELOC, SLC25A13, RAB34, NAGLU, CERS5, NOB1, SQOR, TOMM40, ETFDH, NDRG1, HSPD1, TMEM165, CARS1, SNCG, HNRNPH1, DAO, TPRKB, ACTR1A, CPSF3, BCAM, ABHD14B, HEATR1, PSMD1, TMEM65, TRAP1, VAPB, UBA6, VCP, IPO5, TBL3, EIF3F, HACL2, PSMA6, TPD52L2, DNAJC17, TCP1, UTP15, H3-3B, LAMP2, SLC1A5, EIF3H, FAAH, TMED10, YARS2, VIM, RAB14, CAP1, BCKDHA, RPS10, EIF2S3, ACO2, KDELR2, NFKB1, ZDHHC5, ITGA2, CAMLG, HSPA8, GPX8, HNRNPR, PSAT1, AGK, TKT, VPS4B, RNPEP, EHD2, MMS19, SYNE1, SRM, IGF2BP1, PIPOX, AP1M2, PRPSAP2, PPAT, GCN1, POLR1B, TIMP1, RPS15, VPS13C, ARF4, COPS4, PPP1R12A, CPOX, UQCRQ, MCTS1, LGALS3BP, MAP3K11, RPL18A, EPRS1, SNRPA1, RAB5B, TRNT1, HIP1R, RBM39, HM13, YWHAZ, SEC24D, PPP1CB, PSMD13, NANS, PSPH, USP14, GK, TM9SF3, CAPNS1, HNRNPM, ARHGDIB, SSR1, RCN1, KPNA3, CLIC1, TPR, SEC24C, HSP90B1, ATP5PB, ANKFY1, VCL, DDX17, THBS1, ECPAS, MRPL4, WASHC4, BCAP31, ASPH, IMPDH2, MCEE, CKAP5, BAG6, CRIP2, LSM4, PRDX6, ARPC5L, TRMT6, EIF2B4, AHNAK2, DCTN2, MYO1C, PDCD6, FLAD1, ALDH5A1, TUBB2B, CTBP1, PSMD3, APEX1, MT-ND4, NUCLEOLIN, DDX47, IMPDH1, UBR4, HP1BP3, RPL24, SMARCC2, EIF2S2, SMARCA5, SEC22B, MMUT, PSMA8, DCTN1, RPS2, PPM1F, PDS5A, OXCT1, RBBP7, DNPEP, GNAI3, ANK2, ESYT2, AGFG1, OXR1, UROD, EIF2S1, SH3BGRL3, COPS7A, ITGA3, MYL3, ACTL6A, EIF3M, HNRNPH3, WARS1, SNX3, DBT, GEMIN5, CTNNA1, ETFB, YWHAH, KRTCAP2, EIF3B, SLC2A1, RPS6KA1, FUCA1, NUP93, FABP3, TMX2, NUP58, CYP4F8, VBP1, TWF2, PAFAH1B3, DBN1, RAB7A, TXNRD1, SLC25A24, ABCD3, CCT3, MCM3, RPS25, PDHB, KHDRBS1, ENO2, ARFGAP2, TJP1, ARFIP1, FLNA, ACADM, ZW10, STAT3, TMEM214, OLA1, HNRNPUL2, S100A10, SEC61A1, PRPF40A, LIPE, XAB2, VPS35, NCAPD2, QSOX2, LRRFIP1, SF1, HNRNPA0, SNRPD2, ATP2B4, PTBP1, MSN, CUTA, NPC1, ATL2, CDC37, PPP2R2A, MOGS, SKIC8, AP2B1, RPL27, SCO1, RAB1A, CDIPT, HTRA1, CAVIN3, PLA2G4A, SRP54, HDLBP, CPSF1, CAB39, ARF3, TNPO3, NOMO1, ANXA1, PSMA7, ALDOC, ARL1, TFRC, PIGK, TUBA1A, WDR1, RBMS1, PIGO, BRI3BP, KIF13B, BMS1, PDK3, UBE2L3, DIS3, LTN1, NAA15, BICD2, SUCLA2, GDI2, CD44, RALA, CASP10, TUBB4B, CS, DPAGT1, NMT1, ARL3, ARPC2, TMTC3, PARVA, BZW2, AP3D1, EIF5, CAVIN1, FKBP3, FKBP8, TYSND1, UBA1, TMPO, PPP2R5D, BLVRA, SNX2, CTBP2, ACAT1, PSMB4, STOM, ARG2, BLVRB, OCIAD2, ADAR, RARS1, EIF4A1, APRT, AP2A2, UBE2K, ACSL4, CHD4, DNM1L, SUCLG2, MESD, POLR2E, EPCAM, VPS26A, BANF1
Column: oncotarget-06-13718-s002.xlsx-Table_S1-Unnamed_2
Caption: both replicates proteins expressed in parental MDCK and MDCKYBX1 cells, respectively (Supplementary Figure S2, **Supplementary Table S1**)

Paper: PMC4537044
